Paper: PMC3156380
Gene lists read by software from the paper's tables and supplementary files (Rummagene). Names were converted to human gene symbols, whatever the organism studied; row order is not kept.

Column: v1.xml-Table_1-Unnamed_0
Genes (6): BDNF, CD14, IL10, IL6, TLR4, VEGFA
